Gene lists read by software from the paper's tables and supplementary files (Rummagene). Names were converted to human gene symbols, whatever the organism studied; row order is not kept.

Genes (8): ABO, ACADS, AGMAT, ATP13A5, DMGDH, DPYS, FADS2, SLC2A9
Column: supplementary_material_ddz308.docx-0-Locus
Caption: on adjusting for periodontal disease (PD) status, for any of the mQTLs (Supplementary Material, **Table S2**)  Click here for additional data file

Genes (10): ABO, ACADS, AGMAT, ATP13A5, DMGDH, DPYS, FADS2, MGP, SLC2A9, UGCG
Column: supplementary_material_ddz308.docx-1-Locus; tables3_ddz308.xlsx-Sheet1-Table_S3_Summary_of_the_effect_of_adjustment_for_smoking_status_alcohol_intake_and_BMI_on_the_significant_mQTLs_identified_in_the_discovery_phase; ddz308.nxml--Locus
Caption: on adjusting for periodontal disease (PD) status, for any of the mQTLs (Supplementary Material, **Table S2**)  Click here for additional data file

Genes (32): ACADS, AGMAT, ARHGDIB, ARSB, BHMT, BHMT2, C12orf43, C12orf60, CASP9, DCSTAMP, DDI2, DMGDH, DNAJC16, ENOSF1, ERP27, FADS1, FADS2, FADS3, GNG10, LRP12, MGP, MLEC, MYRF, PLEKHM2, SHOC1, SMCO3, SPPL3, TMEM258, TYMS, UGCG, UNC119B, YES1
Column: tables4_ddz308.xlsx-Sheet1-Unnamed_3
Caption: significant eQTL effects were observed for the ATP13A5, SLCA2A9 and ABO loci (Supplementary Material, **Table S4**)  Click here for additional data file

Paper: PMC7104674
